Paper: PMC12717210 (part 3 of 4)
Source: Rummagene, which extracts columns of genes from supplementary tables. Genes are given as human symbols even where the study used another organism, and not in the table's order.

Column: 41467_2025_66109_MOESM3_ESM.xlsx-Supplementary_Data_14-Unnamed_21
Genes (5): ITM2A, RBFOX1, TUBB2A, TUBA1A, B2M

Column: 41467_2025_66109_MOESM3_ESM.xlsx-Supplementary_Data_14-Unnamed_28
Genes (113): RPS7, NEUROD6, PTPRD, GAP43, RPL41, RPS9, RPL5, IGFBP7, INA, CALM2, YWHAZ, YWHAG, RPS5, EIF4A2, RBFOX1, RPS3, RPL18A, CD24, RPS3A, BEX1, RPL7A, HNRNPA1, SELENOW, RPL10, RTN3, PTMS, RPL30, RPL13A, GPX1, UBB, DYNLL1, CALM1, CALM3, RPS8, KCNB2, NME1-NME2, RACK1, GAPDH, HSPA8, TUBB, CAMK2N1, EEF1G, BASP1, TUBB2B, FAU, EEF2, SARAF, LMO4, NSG1, RPL15, TMSB10, RPL18, KCNIP4, OLFM1, CCNI, YWHAE, TMEM35A, RPLP1, YWHAB, ACTG1, PEBP1, RPS16, RPS19, VAMP2, STMN4, RPS18, MARCKSL1, STMN1, RPL35A, NLRP1, RPL27, RTN1, PTMA, RPL21, MRFAP1L1, RPS23, TMSB4X, MLLT11, RPL13, CRMP1, TUBB2A, CFL1, RPS4X, TUBA1A, RPS14, ARL6IP1, RPL3, RPSA, RPS10, RPL9, RPS2, RPLP0, UBC, HINT1, TUBA1B, SERINC1, HSP90AB1, CSMD1, NSG2, RPS12, ATP5F1A, RPL8, RPL29, RPL27A, RPS10-NUDT3, EEF1A1, JPT1, RPS28, STMN2, RPL36, PPIA, ACTB, FABP7

Column: 41467_2025_66109_MOESM3_ESM.xlsx-Supplementary_Data_14-Unnamed_35
Genes (106): HSP90AA1, ARL6IP1, HSP90B1, RPS13, NDUFC2, RPS3, MARCKSL1, NEFM, RPL9, EEF1A1, RPL29, RPL18A, RPL18, FGF14, HINT1, RPL27, EEF1G, MAGI2, RPL21, MLLT11, B2M, NSG2, RPL8, RPS10-NUDT3, ITM2A, ACTB, HSP90AB1, CCNI, TUBB2B, MACROD2, RPS8, TUBB2A, AUTS2, PTPRD, RPL41, CALM2, FABP7, ROBO1, DLGAP1, NEUROD6, FAU, FRMD4A, RPS7, CSMD1, NME1-NME2, RPSA, CALM3, RPL36, DAB1, TMSB4X, REEP5, RPS5, PPIA, STMN1, KIAA1217, RBFOX1, RPL35A, NRG3, NEFL, RPS19, RPS3A, CDK5R1, CCSER1, RPL13A, LPL, RACK1, CNTNAP2, RPLP0, TMSB10, GNAS, RPS2, SCG2, RPL10, RPS9, CD24, HSPA8, VAMP2, DLG2, RPS16, RPL13, RPL3, TUBB, RTN4, TUBA1B, STMN4, CALM1, RPS15A, RPS18, CFL1, RPL15, ACTG1, GAPDH, MSRA, SERINC1, PEBP1, RPS14, STMN2, TUBA1A, NSG1, ADAMTSL1, RPS12, RTN1, NLRP1, RPL7A, PDE4D, RPLP1

Column: 41467_2025_66109_MOESM3_ESM.xlsx-Supplementary_Data_14-Unnamed_42
Genes (102): RPL13A, RPL30, RPS8, CD24, CRMP1, RPL18, SERINC1, RPL35A, RPLP1, RPS14, YWHAB, YWHAQ, RPS2, RPS5, EEF1A1, TPT1, NSG2, RPL18A, RPL36, MLLT11, PTMA, FABP7, RPS19, RPL9, IGFBP7, RPS15A, CFL1, RPL5, RPS10-NUDT3, RPL7A, YWHAE, ACTG1, RPLP0, RPL29, RPS16, CALM2, MARCKSL1, GDAP1L1, B2M, TUBB, BASP1, VAMP2, CALM3, C12orf57, ZNF90, YWHAZ, NME1-NME2, EEF1G, CCNI, RPL15, RPL32, STMN2, NEUROD6, RPS3A, EIF4A2, RPL13, FAU, RPL34, RPS28, RPS18, RPL10A, JPT1, RPL3, RPS10, ATP5PO, EEF2, TUBB2A, HSP90AB1, PPIA, RPS12, TMSB10, GAPDH, TMSB4X, STMN1, RTN1, TUBA1A, TUBB2B, HINT1, RBFOX1, RPL27, RPSA, GNAS, RPS7, STMN4, TUBA1B, RACK1, RPL8, CALM1, PTPRD, RPS9, RPS13, RPS3, RPL21, BEX1, CSMD1, RPL41, SARAF, RPL10, ACTB, PEBP1, DYNLL1, UBB

Column: 41467_2025_66109_MOESM3_ESM.xlsx-Supplementary_Data_15-Supplementary_Data_15_Lactylation_related_proteins_in_cortical_neurons
Genes (194): HNRNPK, CRMP1, ASCC3, H3-3A, DNAJC11, RBMXL1, ACTG1, CTBP2, RPL7, CWC15, SNRPG, TP53BP1, NOP56, ACTG2, SNCA, TRPM3, ZFHX3, TOP2B, NCOR2, ZMYND8, RBM14, HSPA4, H2BC26, AP2A2, SIN3A, UBE2E3, TUBA1B, CBX5, DHX15, PTMS, PSMA7, PTMA, CTTN, PDS5A, ACTBL2, ZNF706, ARPP19, TRIM28, NPM1, UBA1, DDX5, EDF1, H2BC3, CDC23, HSP90AB1, PHF20L1, RBM17, STMN2, ZMYM2, CDC5L, FOXK2, SERBP1, HNRNPF, ADNP, MBD3, DPYSL5, TOMM20, RBM25, HNRNPR, NONO, DNAJC8, NUMA1, HNRNPU, ACTA1, H3C2, H2BC14, HDAC2, TALDO1, MAP1B, DHX9, HNRNPAB, KCNIP3, DOK6, PAK2, RPL5, NCBP2, NFIX, HDAC6, EIF4G1, HNRNPA0, H2BC12, SATB2, PSPC1, TUBA1C, SLC25A4, NUCKS1, AACS, PSIP1, SPEN, MAP2, GATAD2A, PPP1R11, PTBP1, PFKM, TMSB4X, HNRNPC, ZMYM5, GOLGA4, GAPDH, HDAC1, DPYSL2, HMGN1, PPP1R2, YKT6, ALDOA, TMSB10, PLAA, CASP3, HMGA1, BRD3, CNN3, HMGN2, CMTR1, THRAP3, BRD4, H2BC21, H3C1, SMARCC2, CSRP1, TMPO, BCL11B, ENSA, SH3GL1, NUCLEOLIN, HNRNPL, PSMA8, SF1, NFIA, WBP11, ING1, MTA2, AP2A1, CBX3, DCX, MAPT, ACTB, NOLC1, CS, MTA1, HSP90AA1, GTF3C4, RCOR1, SPIN1, TAF11, ARID1A, PHLDB2, ACTA2, H4C1, TCF20, ZMAT2, HCFC1, RCC2, STMN1, OGA, NFIB, MAGOHB, H2BC9, RBMX, MYO15A, THUMPD1, PAF1, GATAD2B, H2BC1, TUBA1A, ALDOC, SETD2, SIN3B, PCBP2, ACTC1, ATOX1, SNRPA1, HNRNPDL, ATRX, TMA7, PCBP1, ZNF532, JPT1, DIDO1, ZNF592, SUMO2, CORO7, DIS3, PCNP, CRIP2, NUP133, SF3A2, CUL3, SH3GL3, SH3GL2, SUB1, MAGOH, PRCC, ADK, GLUD1

Column: 41467_2025_66109_MOESM3_ESM.xlsx-Supplementary_Data_16-Unnamed_7
Genes (64): MARCKSL1, GALNTL6, RPRM, L1CAM, AGBL4, TUBB2B, ARL6IP1, ERBB4, TUBB3, MT-ATP6, TMEM132A, GPM6A, NRXN3, PENK, HMGCR, EYS, MT-CYB, FHIT, MT-ND2, PCDH15, EEF1A1, MT-ND1, SERINC1, CDH18, MT-CO2, CBLN2, ARL8A, TUBA1A, LMO4, PPP1R14B, PABPC1, STMN2, LRMDA, MT-ND4, CDK5R1, RPL10, PLK2, RUNX1, CTNNA3, RPS20, NNAT, SYT4, HSPA8, STMN1, MT-ND3, CD24, HSP90AB1, RTN4, IL1RAPL1, SCG2, TUBB, VSTM2L, SQLE, TSPAN7, NEUROD2, NSG2, UBC, B4GALNT4, CAMKV, HSP90AA1, TUBB2A, RTN1, MARCKS, APLP1

Column: 41467_2025_66109_MOESM3_ESM.xlsx-Supplementary_Data_16-Unnamed_14
Genes (95): KCNIP4, CSMD2, AUTS2, MGAT4C, B2M, FHIT, NAALADL2, MTUS2, DSCAM, GRID2, ENOX1, RGS7, RAD21, TTC7B, FRMD4A, FGF14, MACROD2, PTPRG, PPM1G, NKAIN2, TAFA1, RUNX1, PHACTR1, ADGRB3, NDUFC2, MALRD1, WWOX, RALYL, MSRA, KIAA1217, PGRMC1, CADM2, CTNNA3, NKAIN3, REEP5, ARL6IP1, DLGAP1, LRRC4C, CCSER1, HSP90AB1, TENM4, STMN1, ROBO1, GRIP1, SGCB, PRICKLE2, CSMD3, TIAM1, PRKN, NEFM, CNTNAP2, ZFHX3, KHDRBS2, KAZN, TENM2, FRMD5, ROBO2, GRM7, ELMO1, SDK1, RBFOX1, SYN3, SIPA1L3, KIRREL3, CCT5, NALF1, CRACD, PTPRD, DLGAP2, NLGN1, CTNNA2, RTN1, FRMPD4, PDE4D, IQCJ-SCHIP1, NRG3, CSMD1, HIVEP3, ANKS1B, CACNA1C, ERC2, MAGI2, DAB1, MBD5, GPC5, CD24, DLG2, GRID1, CELF2, NRXN1, PCDH15, DOCK3, SCG2, CTNND2, NAV3

Column: 41467_2025_66109_MOESM3_ESM.xlsx-Supplementary_Data_16-Unnamed_21
Genes (62): DSCAM, NDUFC2, PARD3B, DAB1, ANKS1B, RALYL, KAZN, NEFM, CSMD1, NAV3, RTN1, CSMD3, ARL6IP1, AUTS2, B2M, RBFOX1, SERINC1, IQCJ-SCHIP1, CD24, SCG2, FRMD5, KCNIP4, IL1RAPL1, CTNNA3, LRRC4C, MACROD2, DMD, TSPAN13, CNTNAP2, ROBO2, RABGAP1L, ROBO1, KHDRBS2, GRID2, DLGAP1, NRG3, GRIP1, FRMD4A, TENM4, CACNA1C, MSRA, CTNNA2, PDE4D, FGF14, TBC1D5, ERC2, SCG3, MAGI2, SC5D, ERBB4, EYS, PTPRD, PRKN, KIRREL3, SYN3, ELMO1, CCSER1, REEP5, DLG2, PRNP, PHACTR1, NKAIN2

Column: 41467_2025_66109_MOESM3_ESM.xlsx-Supplementary_Data_17-Supplementary_Data_17_Disease_risk_gene_sets_used_in_this_study
Genes (29): TRH, SIGMAR1, MAPT, PNOC, SLC17A7, IL1RN, APOD, SYP, IL1B, CAMKMT, NF1, BCL2, KL, APP, TH, HTR1A, PDE1B, PRKN, TLR4, HMOX1, HTR7, POR, GRIA1, MECP2, VEGFA, PSEN1, ACHE, MICU1, SLC17A6

Column: 41467_2025_66109_MOESM3_ESM.xlsx-Supplementary_Data_17-Unnamed_1
Genes (44): BCL2, KL, HTR7, TRPV4, SLC17A6, SYP, MDK, GABRA5, LNPEP, HTR1A, MIF, VEGFA, NQO2, STAT3, HTR6, CHRNA7, PNOC, NPY, REL, CHRM1, IGF2, SLC17A7, DRD2, SPHK2, IL1B, PRKN, INS, COMT, SLC6A3, MAPT, HLA-DPB1, AVP, PSEN1, GRPR, HRH3, CALY, SLC6A4, GIT1, AKAP5, MAGI2, ACHE, CHD1, APP, SIGMAR1

Column: 41467_2025_66109_MOESM3_ESM.xlsx-Supplementary_Data_17-Unnamed_2
Genes (91): CLU, A2M, BDNF, MAOB, MTHFR, MPO, IGF2, PLCG2, LEP, EIF2S1, SLC2A4, DHCR24, EPHA1, TOMM40, ABI3, GSK3B, CALM1, ACHE, CRH, UNC5C, TF, PLAU, CHRNA7, GAPDHS, NECTIN2, ADAM10, CR1, RELN, PPARG, ARC, HFE, IGF1, IGF1R, CASS4, ADAMTS1, INS, CHRNB2, CD33, SORL1, BIN1, IL1B, VEGFA, TPP1, TNF, ENO1, SLC30A4, NPY, CYP46A1, VSNL1, CASP3, PRNP, DPYSL2, WWOX, CYP2D6, PGRMC1, IDE, MAPT, ACE, HLA-DRB5, INPP5D, INSR, PCDH11X, PSEN1, NOS3, BAX, PICALM, IGF2R, TPI1, MS4A4A, TREM2, ATP5F1A, CST3, F2, BCHE, BCL2, SLC30A6, APP, SOD2, NCSTN, ESR1, BACE1, APOC1, PSEN2, APOE, TFAM, AMFR, HMOX1, IQCK, CD2AP, ABCA7, PYY

Column: 41467_2025_66109_MOESM3_ESM.xlsx-Supplementary_Data_17-Unnamed_3
Genes (83): GDNF, RPS8, INSR, MAP2, DRD2, CEACAM6, DRD1, MAOA, HSPA9, ATP13A2, HMOX1, SNCA, MAP3K5, ENO2, IGF2R, SOD1, FCER2, FGB, RPL6, TRPM2, ADARB2, EDN1, PINK1, SLC6A3, SLC2A14, NOS1, NCAPG2, TCL1B, HLA-DRA, MAOB, GSTM1, RPL23A, RPL14, HLA-DRB5, DNM1L, TALDO1, HGF, ABCB1, PPARGC1A, AIF1, DDIT4, SLC30A10, BDNF, IL6, GBA1, CNTNAP2, CP, BAG5, SLC18A2, GSTP1, LRRK2, TMEM230, PRKN, MTHFR, MTA1, HBG1, NGF, NECTIN2, DDC, FBP1, KCNJ4, TNF, CYP2E1, VPS35, NQO1, MAG, TH, GFAP, HSPA1A, PARK7, CYP2D6, BST1, GSTA4, INS, COL19A1, MAPT, IGF1R, GAK, HFE, GPX1, DRAXIN, SOD2, IGF2

Column: 41467_2025_66109_MOESM3_ESM.xlsx-Supplementary_Data_17-Unnamed_4
Genes (234): CEBPB, KCNK4, NGF, KCNK10, CALB1, CCL11, ZNF385A, GPRASP3, PLCB1, DKK1, SERPINF1, KIT, LDLR, DDHD2, PTPRZ1, PAIP2, NPTN, PAK6, NRGN, JUN, AFF2, YTHDF1, NTSR1, GPR88, KAT2A, MEF2C, DRD2, NRXN2, ATP8A1, NTRK1, ITGA3, GRPR, HRH1, MAPK8IP2, NPAS4, CLDN5, EIF2AK4, GRIN2B, DBH, BDNF, FZD9, EGFR, PLK2, PPP1R1B, UCN, PDE1B, DRD1, EP300, KLK8, APOE, FEN1, RPS6KB1, EIF4EBP2, PIAS1, PPP1R9B, SLC8A2, GABRA5, GRM5, AAAS, NLGN3, NDRG4, TANC1, NPS, TACO1, RASGRF1, EGR2, CRH, PRRT1, TACR2, SLC1A1, MAPK1, BTG2, OXT, LMX1A, NTF3, NCSTN, LRRN4, ATAD1, RIC8A, NPTX2, CIC, MEIS2, ARF4, PAK5, DCANP1, BCHE, SYNGAP1, GALR2, PRKAR2B, CCK, IFT20, ADCY8, STRA6, NQO2, SNAP25, FOXB1, PTEN, RAG1, ITPR3, ADCY1, CTNS, PTN, GIP, CX3CR1, PJA2, CNR1, CHRNA7, ARL6IP5, EIF4A3, ATXN1L, SLC12A5, INSR, DRD5, ABCA7, NTRK2, KCNK2, TTBK1, S100B, NF1, CHRNB2, SORCS3, SLC7A11, UBA6, NTF4, LHX8, PRNP, HIF1A, PRKCG, SLC24A2, B2M, CAMK4, NLGN4X, VDAC1, LILRB2, SHISA7, TIFAB, ATXN1, CNTNAP2, EPHB2, APP, NRXN3, KRAS, GALR3, FYN, GRIN2A, NLGN4Y, VIP, HTR2A, PPP3CB, B4GALT2, PRKN, GRIN1, KALRN, NETO1, GIT1, TLR2, CDK5, OXTR, MME, SRF, ACTR2, PAFAH1B1, DRD3, SLC2A4, CLN3, FGF13, HTT, C1QL1, TAC1, CUX2, TAFA2, NEUROD2, CREB1, RGS14, LGMN, SHANK1, CASP3, TH, SLC8A3, ARC, TPBG, BTBD9, NEUROG1, MAP1A, ITGA5, BRSK1, ADGRF1, PSEN1, GHSR, ASIC1, SGK1, PICALM, ADGRB3, FOSL1, TNR, BRINP1, CRHBP, TMOD2, MUSK, ATP1A2, VLDLR, SHANK2, ADCY3, PRKCZ, MECP2, GRIA1, FOXO6, TBR1, AGER, DLG4, SLC6A4, NRXN1, SCN2A, GM2A, THRA, SLC6A1, PTCHD1, FOS, JPH3, TTC36, MTOR, SYT11, CPEB3, CRTC1, SYNJ1, GATM, AMFR, CLN8, PRKAR1B, MAPT, SLC11A2, SHANK3, EN1, NFATC4

Column: 41467_2025_66109_MOESM3_ESM.xlsx-Supplementary_Data_17-Unnamed_5
Genes (17): DNMT1, CST3, CP, HTRA1, SLC9A8, TYROBP, APP, SLC6A3, CSF1R, PRNP, COL4A1, MAPT, NOTCH3, TREM2, PSEN2, FUS, GRN

Column: 41467_2025_66109_MOESM3_ESM.xlsx-Supplementary_Data_17-Unnamed_6
Genes (241): GSN, SCP2, WFS1, ACAT2, RAPGEF4, AMOTL2, CALD1, NUPR1, RGS20, LAMP2, PODXL, RHOBTB3, CBS, GPC5, TLE4, CAV1, ANP32B, TLN1, RAP1B, H2AC6, CHSY1, ACSBG1, BCL2, CAST, PON2, ZHX2, AHCYL1, MYOF, DDIT4, PLXNB1, CLEC2B, FXYD1, MAP3K5, TST, PIK3C2A, GPRC5B, TOR1AIP1, GJA1, IRF7, CYP1B1, ZNF652, HNF1B, SH3GLB1, TMEM47, FGFR2, FADS1, OLIG2, ZBTB1, SLC4A4, NKX2-2, NEBL, RIN1, GNG11, DPYSL3, EYA1, PPFIA1, IL33, RBL2, RASSF2, LYN, APOD, TMEM123, KDSR, PCF11, CLK1, MT2A, PDLIM3, FGFR3, DNASE1L1, FRYL, GAB2, PECAM1, BMP7, CAV2, TPD52L2, SMC3, RPS21, RAMP1, TMED1, HCRTR2, IFI16, LPP, LITAF, RNASE1, TGIF1, DDR1, NIPBL, GFAP, KLC1, PLOD2, TGM2, TXNIP, AFF1, LPIN1, HIF1A, CLIC2, ASCL1, ANXA3, ABCD1, BBOX1, STOM, AMOT, SELENOP, SSPN, MT1G, PTP4A2, RYR1, ITGB1, TSC22D3, VEGFA, S100B, OGG1, POLR1F, SDC2, HBZ, CLIC4, ZEB1, HBB, VCAN, CPNE3, STK3, MFAP3L, CEP170, LRIG1, LEPR, CLDN5, CRYAB, ELOVL2, ERBB3, GNG12, SMC5, NFKBIA, HEPH, TASOR, VEGFB, ADD3, DHRS1, SPTSSA, HP, VAT1, SPON1, CFH, KISS1, ITM2A, LRP4, WIPI1, LTBP1, SLC16A1, TNNT1, VWF, PEX1, SEPTIN10, CDK11A, CSRP1, WNK1, VAMP3, MAOA, SYPL1, PIP4K2A, ECM2, FYN, ZCCHC24, PARM1, AHCYL2, CETN3, INHBB, CLASRP, VIM, ANXA5, S1PR1, KANK1, SLC14A1, GATM, MYO10, INSR, FERMT2, PICALM, PRDX6, GNE, PAIP2B, SPIDR, PMP22, WWTR1, EFEMP1, COL4A5, ALDH4A1, SERPINH1, SEPTIN4, TP53BP2, ERBB2, ITGAV, QKI, TNFRSF11B, SNAP23, TGFBR2, ICAM2, ITPKB, TCAF1, HEBP2, HNRNPH3, MSN, CD302, IQCK, OFD1, CNTN2, EFS, ACTL6A, NPC1, PLP1, TOPORS, UNG, ALDH9A1, NXT2, PTPN1, TM4SF1, SEMA3B, GREB1, EPM2A, NEK7, RGN, AHNAK, FGF2, ABCD3, PLPP1, MTRR, UBR5, SFRP1, PHLPP1, NDRG1, PALLD, BAZ2B, TIPARP, ZNF423, MAL, IQGAP1, NFE2L2, RIN2, NT5C2, GIPC1, HSPA2, MLC1

Column: 41467_2025_66109_MOESM3_ESM.xlsx-Supplementary_Data_17-Unnamed_7
Genes (143): FRMPD4, TOP2B, MTOR, DYNC1I1, SYN2, PAK1, TIMM17A, UROS, SFPQ, NAPA, PPM1E, ITM2B, E2F4, NUDT21, MAP2K4, CORO1A, RANBP9, CA4, TUBA1A, UBE2D1, CALB2, CDC40, CAP2, MEGF8, PDE4D, ANK2, CALM1, MRPL28, CDK5R1, SORT1, CLTB, MRPS12, RAN, RBBP4, PENK, CYRIA, DNM1L, PRKCG, PTEN, RAP1A, PITPNB, GAD1, HSPA1A, NR1D2, MACIR, BRD2, GABRB3, PARM1, PCMT1, CNTN1, CCKBR, MAPT, SST, B3GALNT1, YWHAZ, PANK3, CAMK4, PPP3R1, MAP1B, MAT2A, TSPYL2, RAB3A, DDX3X, FGF13, UBE2M, DUSP3, GORASP2, TGOLN2, HSPA13, PLD3, SMARCA2, ATP6V1H, NAPG, ATP6V1G2, CHGB, CDH22, RAD23A, ATP8A1, EP400, RNF19B, PRKCZ, ETS2, GABRD, ENSA, GNB5, ELAVL2, SLC1A1, ATP2A2, FGF12, ATP2B2, CALB1, RGS4, GNAQ, TPPP, ZBTB18, PIK3CB, GFRA2, MEF2C, BCL11A, PRKCB, OGT, RAP2A, GRIA1, MAP2, TRIM38, THY1, UQCRC1, RAB1A, GRIN2A, FOXG1, INPP4A, SRSF10, SCN2A, PTPRO, HTR2A, RASGRF1, TNFRSF21, VAMP1, NECTIN3, MAPK9, MAPK1, NRXN1, RAB5A, CACNB2, KIF1B, RAB6A, HSPA8, KLF4, TPBG, CRH, RBP4, SLC17A7, RPS6KA3, NUTF2, PLEKHB2, YWHAE, ACTA1, ATP6V1A, CAMK2A, SARS1, KCNJ9, CALM3, ITPKA

Column: 41467_2025_66109_MOESM3_ESM.xlsx-Supplementary_Data_17-Unnamed_8
Genes (56): BMP2, SERPINB2, ETS2, RPS6KA5, VEGFC, VEGFA, ITGA2, IGFBP2, FGF7, CD9, IL1B, SERPINE1, INHA, IL15, MMP2, WNT2, IGFBP1, ICAM1, GEM, TIMP2, TNFRSF1B, TIMP1, GMFG, IL6, IGF2R, GDF15, IGF1, TNFRSF1A, INHBA, PLAUR, CCL25, MMP14, IL7, AREG, FGF2, PIGF, MMP9, TNFRSF11B, JUN, MMP1, CSF1, HGF, CXCL12, CSF3, CD55, IL6ST, PTGES, MMP7, CXCL11, IGFBP6, MMP10, ITPKA, IQGAP1, CSF2RB, FAS, TGFB1

Column: 41467_2025_66109_MOESM3_ESM.xlsx-Supplementary_Data_17-Unnamed_9
Genes (826): ICAM1, CYBA, TMEM71, SELL, CD14, MMP14, STK3, TMX1, ARHGAP15, NFATC2, RUNX1, IRF7, MAML3, SLA, TBXAS1, MUS81, GLB1, HAAO, NLRP3, GPR84, ATF7IP, SLC51A, LILRB1, OAS2, FAM111A, HLA-DQA2, PRPF40A, RREB1, SYTL3, TM6SF1, SLC29A3, SLC1A5, TMC6, NCSTN, NPL, ITGAM, ADM, NHLRC2, CTSS, SSR1, TTC7A, NAALADL2, KLF6, ATP8B4, CCNH, ZNF207, IER3, CNTRL, PPP1R15A, GIMAP1, NFKBIA, TLR2, RIN3, DUSP1, APBB1IP, NBEAL1, S100A4, STAT5A, ZKSCAN8, PIGO, LIPG, ALDH3B1, BACH1, FCAR, RGS10, SLC25A35, CDK6, ADAMTSL4, PALD1, CASP10, MFSD11, SPPL2A, APMAP, DTX2, ADAT2, TAPBPL, MKNK1, XRCC3, TIFA, BTG2, POU2F2, ZNF333, CIITA, EIF4A1, CASP8, LIMS1, TMEM106A, FUOM, ARHGAP25, STARD5, IPO4, LACTB2, IL10, EMB, CD300LF, SHPRH, UBA52, HELZ, EIF4EBP1, M1AP, ARSA, MAP4K1, GPRIN3, ST8SIA4, GPR132, PTPN2, MORC4, PLAGL1, RBM47, LPAR5, CARD11, IRF8, CSF1R, ERAP1, GK, RUNX2, TFEC, SCIMP, DISP1, TMEM86A, BTAF1, FLI1, ELOVL1, GRN, EVI2B, CNPY3, MAP3K8, NRM, ATG10, POLD1, SHKBP1, RAB20, SPNS3, SELPLG, MYO15B, IL1B, CD300C, MYO1G, PGGT1B, CH25H, ARHGAP30, CXCR4, TRIM25, FHOD1, ORMDL2, PRDM1, TMEM109, SLC7A6OS, PHC3, ACKR2, PLA2G4A, HSPBAP1, FAM177B, STAB1, NFKBIZ, MOB1A, SPC25, BCL2A1, CD4, SLC16A3, ADAM28, CSF2RB, IKZF2, SPINT1, DOCK4, KCNK6, CD33, GPATCH2L, RFT1, GIT2, PDK3, DPH6, IKBKE, SLC25A37, RASAL3, TENM4, BANP, PTAFR, PYGL, PARP14, HAUS8, CD93, RNFT1, FCGR3A, FERMT3, CTBS, EBI3, FOXN3, ABCB4, CYBB, RNASE4, PROCR, ANKRD10, ESYT1, ITPRIP, LY96, TNFRSF1B, MAPKAPK3, CCRL2, FBP1, RHOG, CTSC, DENND2D, PLSCR1, WNT5A, CSF3R, GYPC, FGD2, RNF213, USP6NL, ZNF677, TMCO6, NABP1, PLEK, HCK, TMEM179B, ALOX5AP, CTSD, P2RX4, RGS19, TRIM21, SPP1, FOXP2, NFAM1, ANXA4, RAB33B, SPTLC3, CPVL, TPP1, SCPEP1, PIK3CG, ACSL1, GIMAP2, ASAH1, SPATA6, TGFBR1, CHD7, CHD9, TLR6, IGF1, F13A1, HLX, ARSB, EAF2, DENND1C, ADAP2, CRLF3, TXNDC17, PARVG, CTTNBP2, MICB, CAPG, PTPRJ, MRC1, MPPE1, ANKRD22, P4HA1, SIGLEC11, PMFBP1, PSMG2, P2RY13, PGM5, SFMBT2, GBGT1, MGAT4A, CLEC9A, P2RX7, ST3GAL6, IKZF1, MS4A14, CXXC1, GLA, TMEM39A, AOAH, NAIP, TIPE2, TTLL4, TRIM22, IRF5, HLA-DMB, MMS22L, MMP2, RAD51B, SOCS6, TSPAN14, CMTM6, FER, HERC3, CPM, ST6GAL1, CIMAP1B, CLEC5A, SP140, ATG7, TGFBI, RYR1, VNN2, TRPM2, SULT1B1, TLR5, MAFB, C5AR1, DAPP1, TLR3, ETV6, ARHGAP22, LYN, TYROBP, GLIPR1, HLA-DRB5, ADPRH, PIEZO1, SP110, OLFML3, SIRPB1, C1QB, KLHL28, IRAK1, ABHD11, PLCG2, PPT1, ALOX5, MTHFD2, RASGRP4, ITPR2, BLNK, LIPA, BTK, BMP2K, CIDEB, RHBDF2, SLC8B1, ZFHX3, LHFPL2, UTP15, FGF20, TPK1, CORO1A, IL1RAP, ACAP2, ITGA5, HDAC9, C2, CYFIP1, CAPZA1, TEFM, CYTIP, RGS1, CABP4, COQ2, NR4A2, BST2, IGFLR1, PPP1R3B, TNFRSF1A, ACCS, MFNG, ARPC1B, TNFAIP3, MANBA, LST1, BNIP2, SH2B3, ATXN7L1, DISC1, SFT2D2, TNFAIP8, FGD3, PYCARD, HFE, SLC2A9, LPP, TSPO, VMP1, GUSB, NRP2, PTPRC, TLR1, SRGN, SRGAP1, MLKL, RNF138, OSCAR, DSE, SRGAP2, POGLUT1, ENG, PTGS1, MSLN, PIAS1, PLXDC2, STAG3, SH3KBP1, MPEG1, UBA7, ELK4, NFATC1, PSTPIP2, TNFAIP2, SFXN2, DALRD3, ABCC4, PTGER4, ZNF347, AGO3, CFLAR, FCGR1A, GAA, CTC1, POLR3E, FMN1, CSF2RA, LGALS9, CTTNBP2NL, UTP6, TEP1, LCP2, SMCO4, CX3CR1, STK10, IL18, MCM9, RPN2, PRIM2, SLC15A3, CD86, TTF2, S100A8, RNF144B, THOC6, LAT2, SHMT1, RPGRIP1, AUP1, SLC26A6, COLGALT1, ATG16L2, ABHD15, ZSCAN25, FCGRT, TET3, KYNU, CPED1, DDX5, PTPRE, RPS19, ARRDC1, IL4I1, LPXN, LMO1, TREML1, FAABTP, CYB561D2, GIMAP4, POLD4, INPP5D, TCF12, CTSB, GLYCTK, CD37, RIN2, IL10RA, CLEC4A, TRIM38, ATP10D, ARHGAP9, ACSM5, VMO1, FCER1A, ARHGAP4, FGR, TMEM156, DSC2, ITGAL, SSH1, FOSB, SLC25A45, PIAS3, OSM, ENO3, AKAP13, SSR3, PDK1, GSDMD, PRIM1, PTPN6, LILRA6, ULK4, PLB1, B3GNT5, SH3BP2, ELL, TMBIM4, TMC8, THEMIS2, B2M, P2RY6, SKAP2, CLN5, NCKAP1L, CLEC7A, ARHGEF1, SLCO2B1, SNX2, PARP9, HAVCR2, OSBPL3, NCF4, ARHGAP6, TET2, DNAJC3, CARD8, ST6GALNAC3, FOS, SF3B1, N4BP2, SLC29A1, ERN1, CYB5R4, PDCD11, CKLF, SLC37A4, P2RY12, RB1, TNFRSF11B, ITGB2, DNASE2, SYK, LSP1, TMEM176A, NUP85, REL, P2RX1, SWSAP1, VSIG4, CD274, NOL12, SMAD5, CEACAM1, ZFP36L2, HLA-B, EML4, CCR1, PIK3R6, HPGDS, PLA2G7, OLR1, PRKD3, MYO9B, MGST2, CD58, BTN2A2, CREB3L2, DDOST, HMOX1, ENTPD1, ZDHHC12, OXA1L, MCM5, ABHD3, ARHGAP24, RGS2, DAGLB, PLAUR, CLCN5, TMEM52B, HLA-DPB1, RAC2, HLA-DPA1, CTSH, ANKMY1, STXBP2, LY86, RPL21, CD180, ABI3, TRIM5, RASSF7, ADORA3, LOXL3, NAPSA, IRF1, PATL2, TNFSF10, FOLR2, TMIGD2, GDAP2, SP100, DHRS9, RIPK3, HEXA, HCST, DOK1, GPR183, PDPN, RNF217, FUCA1, SLC40A1, CYTL1, HLA-DQB1, MTAP, SAT1, MED12L, GMFG, PSME1, CASP4, MYCBP, PLVAP, CISH, MX2, IL10RB, TNFSF8, MAN2B1, PCK2, SH3D19, SIGLEC8, FGD4, TMLHE, DOCK2, WDFY4, BARD1, BHLHE41, NAT1, CYP2S1, PGM2, CD55, IL15, OST4, DRAM2, SASH3, TNFRSF12A, CRTAP, LAPTM5, TMEM150A, MYOF, STT3A, DERL3, SH2D4A, NMI, NAGA, SLC37A2, FCGR2B, PLA2G15, CXCL12, CCND1, CALHM2, KCNN4, RGS18, SPCS1, RCN3, ETNK1, PLBD1, AEN, CXCL16, SLC7A7, PARP8, TP53INP1, NCF2, CTNS, A1BG, MSR1, SIGLEC10, ANKRD44, DHRS3, GIMAP8, SLC7A6, MAB21L3, RNF166, ZNF90, S100A9, PLD1, CLECL1, EGR1, DAB2, SLC2A5, ARHGDIB, LTBR, ARHGAP27, TRPT1, ZFP36L1, PARP4, ADPGK, SAMD9L, STEAP3, NUDT17, MFSD1, CREB1, FLVCR2, CACNA2D4, RUMY1, ARID5A, FCGBP, SERPINB1, NRROS, B4GALT1, TNFRSF14, CMTR2, PSTPIP1, PABPC1, CYB561A3, DPYD, ALPK1, FRMD4B, MNDA, TMEM176B, S100A11, AKNA, ABCA1, ID2, SPATA13, AIF1, POLM, SLC9A9, ADRB2, HLA-DMA, LCP1, M6PR, HAUS4, MTSS1, LRRC25, SERPINB9, TRABD, ZNF143, IRAG2, RENBP, HPSE, HLA-E, FANCD2, SOAT1, PRKCD, GCNT2, TMEM37, BIN2, KBTBD12, PLAU, CLEC2B, C1QA, MAVS, GALNT6, SYT6, NFKBID, MSH5, GPR65, NUMB, LPAR6, KLHL6, MS4A4A, PSMB8, PIK3R5, CD84, NR1I3, LYZ, IRAK4, RCBTB2, GAB3, PAG1, EPSTI1, HNRNPF, CEPT1, ADCY7, RGS16, TLR7, SCIN, HK2, CYTH4, TRPV2, NPC2, LY75, SLC46A1, ORMDL1, DDIT4, SLAMF8, LYVE1, PIM1, IL13RA1, TYMP, BATF, SPTLC2, HHEX, MYC, CELF2, LCORL, IRAK3, ARAP1, NCF1, SSH2, CD74, IGSF6, NINJ1, SAMSN1, GLDN, CD40, TAL1, HNMT, SH3TC1, LCOR, GMIP, PTGIR, CHEK2, MYO7A, EIF3G, MDM4, BATF3, NLRC5, STK4, PTPN7, TMEM220, DPAGT1, ATAD2B, RASSF4, RCSD1, ARRDC5, WDFY2, DOCK8, RACK1, RNASET2, PSMB9, OLFML2B, CD53, SPRYD4, IL17RA, SORL1, MIS18BP1, BNC2, HPS1, FMO5

Column: 41467_2025_66109_MOESM3_ESM.xlsx-Supplementary_Data_17-Unnamed_10
Genes (61): CTNND1, MEF2C, POFUT3, KDM4A, B4GALT2, MPL, DUSP6, KCNQ5, OR5AK2, IPO13, UNC5D, RFTN2, TLCD4, ELOVL1, DCC, PTPRF, MOB4, ST3GAL3, MARS2, RBFOX1, PGAP1, ERI3, C1orf50, LIMCH1, BOLL, PCDH7, OR5B21, RNF220, CDC20, FOXP2, SZT2, UCHL1, CFAP57, CCDC150, SLC43A1, TIE1, KIZ, SLC6A9, ZNF385D, SLC30A9, PHOX2B, PLCL1, ARTN, HYI, CCDC24, ERMAP, SORCS3, COQ10B, NAA11, HSPD1, SEMA6D, EBNA1BP2, TMX2, SPAG16, SF3B1, DCAF4L1, ANKRD44, TMEM161B, C1orf210, SVBP, TLCD4-RWDD3

Column: 41467_2025_66109_MOESM3_ESM.xlsx-Supplementary_Data_17-Unnamed_11
Genes (283): ACE, PIK3R1, MBP, TIPARP, GHSR, EP300, MMP9, HNMT, LILRA1, FOLR1, NPS, GALR2, GGT1, AGO2, CYP2E1, HMGB1, ADH1A, ALDH2, LEP, GEMIN4, ALDH3B2, DPYSL2, GRIK3, TAS2R38, HAMP, PHF3, GLI2, CDH12, PDE4B, SLC6A4, IL1A, SLCO3A1, KANK1, GAP43, OPRK1, DRD4, SLC6A9, FYN, CHRNA5, BAG3, CCK, ECHS1, POMC, MPDZ, IL1R1, CRHBP, OPRD1, SNCA, HERPUD1, OPRM1, CNR1, ABO, PER3, CYP2A13, CDH5, AKR1A1, ASTN1, GAL, GSTM1, OPRL1, SLC1A2, CNTN4, GFAP, GRIN2B, GAD2, VWF, TKT, KPNA3, C1D, FSHB, GABRB3, CARS1, GRM3, ANKK1, MMP2, CDH10, TAGLN3, GRM2, UBAP2, TRH, SEMA5A, SDHAF3, NRDC, RFC1, CDH8, NEUROD2, SGIP1, HTR3A, ZCCHC14, NRXN3, CRH, CFTR, GALR3, NFKB1, GAD1, FTO, GRM8, CYTL1, OXT, GALR1, IL1B, GABRA5, TESK2, ADH7, SLC6A1, CAMK4, THEMIS, PPP1R1B, IL17A, NMUR2, MOG, DSCAML1, CAMK2A, DRD3, CALCA, CARTPT, CDK20, CAT, ADH4, KLF11, ADCY7, LRP8, TTC12, CHRNA3, PCDH10, DTNBP1, GRIN1, DKK2, SERINC2, STON2, RACK1, ADH6, CYP2B6, RASGRF2, NTS, XRCC5, ANAPC1, SLC29A1, IL1RN, HTR2A, GABRG3, EPHX1, HTR2C, COMT, HDAC2, CHRNA4, FABP2, SLC6A3, PHLDA2, APOE, DRD1, SGCE, NR4A2, CREB1, SLC67A1, ADCY5, MTHFR, IL6, GRM1, SLC18A2, TFAP2B, GGH, KIAA0040, HLA-DRA, ARSA, NTSR1, SLC6A5, GRIN2A, KCNJ6, HTR1A, PENK, EGF, NQO2, ARC, GATA4, HTR1B, HOMER1, EGFR, GABRB1, ANKRD7, ADH1B, GABRR2, SHBG, ADRA2A, ST18, DUSP8, CNTNAP2, GLUL, GAPDH, SLC46A1, SRD5A1, SNRNP70, NPY2R, CNTN6, SLC6A2, MAOA, FKBP5, TAS2R16, MOBP, GABRA1, CLOCK, EPHA8, GABBR1, CNR2, GH1, ABCD1, MGLL, SPG21, AKR1C4, CDH15, SLC17A5, TP53, CHRM2, BDNF, HTR7, NPSR1, AGO1, RGS4, NLGN4X, NPY5R, AKR1C3, GABRA2, ADH1C, ADH5, GOLM2, TF, RFX4, DBH, GPHN, TH, ALK, CDH18, CDH11, TAC1, NAP1L4, MAOB, CRHR1, PDE10A, IL10, ZNF699, SRD5A2, LHB, CDH9, PTK2B, GABRA6, BHMT, GRM7, CXCL8, AR, GRIK1, PTP4A1, GABRG1, SIGMAR1, NTRK2, TPH1, IPO11, NKAIN2, TBX19, HTR3B, OSBPL5, CHRNB4, NCAM1, GABRR1, NKAIN1, SAT1, CTNNA2, PKNOX2, THSD7B, NAT1, NPY, TACR3, TACR1, PCDH12, GABRB2, REN, ALDH1A1, PDYN, CDH13, CHRNB3, GNB3, CCKAR, DRD2, GABRG2

Column: 41467_2025_66109_MOESM3_ESM.xlsx-Supplementary_Data_17-Unnamed_12
Genes (51): PPP2R5E, PMM1, WDR89, LYPD2, BCL11B, ZC3H7B, TRIM49D1, ACO2, PTP4A3, SYNE2, ESR2, TRIM77, TSNARE1, CHADL, FAM221A, TRIM64B, KCNB1, NOX4, PHOX2B, SPTB, SLC25A17, ST13, UCHL1, DCC, RBX1, TEF, L3MBTL2, ADSL, GPR20, SORCS3, DESI1, GSDME, OSBPL3, BCL11A, SLC30A9, CSMD1, NAA11, KCNQ5, XRCC6, RGS6, SPATA2, PREX1, RANGAP1, XPNPEP3, LIMCH1, NEGR1, TYR, GRM5, TOB2, EP300, DCAF4L1

Column: 41467_2025_66109_MOESM3_ESM.xlsx-Supplementary_Data_17-Unnamed_13
Genes (354): AGBL2, DRD2, STX16, SPRING1, OTX2, INA, CADM2, PINK1, CRH, GLT8D1, TLK2, ATP1A3, TAL1, SGCE, WSCD2, PDE11A, DENND1A, SGCZ, PODXL, PSEN2, C9orf72, HIVEP2, STIMATE-MUSTN1, SCN1B, MT-CO3, MSTO1, ARSI, AVP, FAM120A, PON3, TREM2, HCN1, PDGFB, STAB1, TNF, GAD1, TBX1, SPART, PSEN1, NT5C2, GTF2I, GCH1, UNC13A, PPP2R2B, HNRNPA1, OCRL, VCP, TACR3, CYP17A1, RFC2, SCLY, MMAB, JRK, KISS1, CACNA1H, TARDBP, CDK13, NEK1, ESR1, STIMATE, ZNF646, MT-ND5, ATF7IP, ARID2, DCTN1, MLH3, GNRH1, CELF4, MADD, BAZ1B, PROK2, TP53, MT-ND1, PDE10A, NPY, ASH1L, GABRG2, LINC02210-CRHR1, APP, CRHR1, CCNF, PRKN, SETD5, DNMT3A, HLA-DQA1, AIP, USP8, ZCCHC14, NKX2-1, ASXL3, STAG2, TBK1, VPS13C, SCN9A, CHD7, TGFBR2, MLH1, GABRD, MYO7A, ANXA11, BPTF, MAGI1, GNA11, MAPT, PRRT2, SRPX2, HDAC8, USH1C, PON1, MT-ND6, RLIM, SLC38A3, COQ8A, HFE, SEMA4A, CFAP410, POLG2, NSMF, PAX6, NISCH, BDNF, DTD1, NFASC, PDZD7, OPN1SW, ACSL4, MT-ND4, DUSP6, CLPB, CPOX, CNR1, TSNARE1, RNF103-CHMP3, MTCH2, TWNK, PSMD12, PMS1, KAT8, SOX5, CACHD1, PROX2, ARCN1, PAK3, SPECC1L, FPR1, KANSL1, MEN1, ADNP, MSH2, IL1B, NDP, TAF15, ITIH1, ELP4, ARSG, APOE, NAGS, WBP2, IGF1R, NR3C1, GABRA1, WHRN, PRKAR1A, DAO, FIG4, FA2H, LTBP3, TAC3, SOD1, PALM, HIRA, HBB, SLC6A19, MECP2, NONO, GRN, OPTN, GP1BB, SLC45A1, LRRK2, RRM2B, SMC3, WDR82, PPARGC1A, CHCHD10, RBX1, GRIN2A, HSPG2, COQ2, HTRA2, KRT7, GLE1, UCHL1, GTF2IRD1, USH2A, RBFOX1, HS6ST1, PCDH15, KCTD17, ERCC6L2, SLC25A4, SCN1A, RPS20, TMEM106B, SMC1A, USP7, PAH, EPHA4, TOR1A, HTR2A, MAOA, DENND1B, AREL1, HNRNPH2, FKBP5, PHIP, SCN2A, WDR11, FGF8, CNNM2, RPS6KL1, FGF17, SNCA, ELN, FLII, ADGRV1, GNAS, HMBS, KISS1R, KRAS, UFD1, XK, SQSTM1, NEFH, CLRN1, PRKAR1B, SLC20A2, NPSR1, LIMK1, YWHAG, IL6, ARHGAP27, ARSD, WBP1L, DSCAM, MT-CO1, NDST3, ZC3H7B, SLC2A1, BMPR1A, RNF125, TLR9, UBQLN2, FUS, CHMP2B, JMJD1C, PRPH, KMT2A, CRP, AS3MT, PCCB, PFN1, MSH6, LMTK1, HARS1, HLA-DQB1, MLXIPL, POLG, CLN3, VAPB, NIPBL, NFIX, RREB1, NPS, GLA, ATXN2, CIB2, LARP7, SPI1, WAC, ARVCF, FGFR1, GABRB3, SETD2, MSRA, PRNP, EHMT1, PQBP1, AHI1, CLCN4, DNAH1, TPH2, COMT, STX1B, CDH23, ANOS1, RAI1, TCF20, JPH3, ADCY5, MYO1H, BCL11B, TWF2, VPS13A, WFS1, KMT2E, SEC24C, IQSEC2, RSRC1, CLIP2, TBL2, PPM1D, FMR1, DEAF1, SLC35C1, ITIH3, USH1G, SLC6A4, MT-CO2, BAIAP2, DNAJC6, GM2A, EPCAM, STUB1, PON2, SATB2, PTEN, PROKR2, PMS2, SPRY4, PIK3CA, NSF, PTCH1, CCK, GPR101, LAMA1, TTC19, ALDH5A1, KPTN, ERBB4, THOC2, PPOX, RAD21, HTR1A, PCDH19, MATR3, ANG, CASR, CACNA1A, NFIA, GNRHR, FAN1, PARK7, CEP78

Column: 41467_2025_66109_MOESM3_ESM.xlsx-Supplementary_Data_17-Unnamed_14
Genes (137): ITIH3, PUS7, ADAMTSL3, CCDC150, ADGRB1, UCHL1, COA8, TYR, DCAF4L1, ALAS1, TRIM64B, ATP5MJ, KIZ, ABHD14A, ZSCAN2, WDR73, PGAP1, BOLL, PMFBP1, DHX38, PAX6, TNNC1, KCNB1, TRIM77, SLC28A1, SEMA3G, KCNQ5, SEC11A, EXOC3L4, DDHD2, GOLGA6L4, MOB4, UQCC5, ARSD, SH3GL3, SORCS3, NDUFB2, NAA11, TAS2R3, TFAP2D, IMMP1L, WT1, GNL3, ITIH4, SLC43A1, GSDME, STAB1, RSRC1, KMT2E, DENND11, LIMCH1, NISCH, MARS2, TENM2, SLC30A9, PBRM1, CCDC190, SRPK2, ELP4, TACC1, RBFOX1, LETM2, COQ10B, MUSTN1, GLT8D1, HSPD1, PLCL1, STIMATE, ABHD14B, HP, AGK, MKRN1, NOX4, PDE8A, PHOX2B, RINT1, LSM1, MRPS33, DNAH1, ANKRD44, RFTN2, NPAS3, ZNF592, MARK3, IQCF3, SFMBT1, DCC, PHF7, PBX1, FGFR1, DCDC1, SPATA2, ATXN1L, NEK4, KDM7A, TNFAIP2, STAR, RGS6, TRIM49D1, HPR, BCL11A, TRAF3, PCBP4, NMB, WEE2, SSBP1, TFAP2B, NSD3, RFT1, GRM5, BNC1, KLC1, SF3B1, ACY1, POC1A, CACNA1D, ABHD14A-ACY1, OR5B21, OSBPL3, FAM221A, TSNARE1, SPCS1, PLPP5, NEGR1, ORC5, TRMT61A, SOX5, ITIH1, PREX1, RCN1, NT5DC2, CKB, BAG4, CTNND1, STIMATE-MUSTN1, OR5AK2, POU3F2
